Gene lists read by software from the paper's tables and supplementary files (Rummagene). Names were converted to human gene symbols, whatever the organism studied; row order is not kept.

Genes (38): PREX2 FGF3 EIF3E SDHC BCL9 IKBKB SFRP1 AGO2 RUNX1T1 NCOA2 PAG1 GAB2 DKK4 MYC UBR5 CHCHD7 SOX17 EXT1 PRKDC NBN ZNF703 FGF19 PLAG1 FGFR1 RSPO2 FGF4 TCEA1 PAK1 PRDM14 RAD21 LYN CCND1 HOOK3 KAT6A PDE4DIP RECQL4 NDRG1 HEY1
Column: MSB-18-e10558-s011.xls-Dataset_EV12-Gene
Caption: be correlated with the emergence of resistance in the high‐risk tumors (Fig 7C, Dataset **EV12**)  Dataset EV12  Click here for additional data file

Genes (61): ESPL1 CENPA TACC3 ZWINT PKMYT1 TOP2A KIF14 PTTG1 CENPE CDC45 NCAPG KIFC1 ASF1B RECQL4 CCNB2 TROAP FOXM1 MCM2 CDCA5 BIRC5 PIMREG POLQ RACGAP1 ASPM STIL UBE2C MKI67 TIMELESS KIF4A CDC20 CKAP2L PRC1 CEP55 TPX2 PLK4 OIP5 KIF2C KIF20A PLK1 NUSAP1 CDC25C GSK3B UBE2S CDCA8 CENPF DLGAP5 SPC25 E2F2 TRIP13 CDCA3 BUB1 KIF23 MELK TTK AURKA CCNA2 AURKB EXO1 MCM10 HJURP KIF15
Column: MSB-18-e10558-s016.xls-Dataset_EV1-Gene_Symbol
Caption: correlation network, defined as genes appearing in at least 50% of the iterations (Fig **EV1**)  Dataset EV1  Click here for additional data file

Genes (11): TBX3 NOTCH1 PIK3CA GATA3 CDH1 CBFB AKT1 PDE4DIP KMT2C TP53 MAP3K1
Column: MSB-18-e10558-s014.xls-Dataset_EV11-Gene
Caption: 0.05 between the ENDORSE scores and SNVs of only five genes (Fig 7B, Dataset **EV11**)  Dataset EV11  Click here for additional data file

Paper: PMC9172932
